Paper: PMC3608182
Source: Rummagene, which extracts columns of genes from supplementary tables. Genes are given as human symbols even where the study used another organism, and not in the table's order.

Column: PPAR2013-476049.nxml--Gene
Genes (5): FABP4, PPARA, PPARGC1A, PRDM16, UCP1
